Source: Rummagene, which extracts columns of genes from supplementary tables. Genes are given as human symbols even where the study used another organism, and not in the table's order.

Genes (25): ANPEP C2 C3 C4BPA C4BPB C5 C8G CCL28 CCR2 CD38 CSF2 CXCL2 CXCL8 DEFB1 F11 FOS IL1A IL20RA IL36R IL5RA INHBA LTA NFKBIZ S100A8 TNFRSF11A
Column: 41598_2019_Article_52374.nxml--Gene_symbol
Caption: The genes enriched in the pathways are shown in Table **3**  Pathway enrichment gene expressionIL1AIL1RL2IL20RAIL5RACCL28CCR2TNFRSF11ALTACSF2FOSCXCL8CXCL2AMCF-IIINHBADEFB1S100A8ANPEPCD38C4BPBC4BPAC8GF11C2C3C5NFKBIZ

Paper: PMC6823445
